Paper: PMC9777703
Gene lists read by software from the paper's tables and supplementary files (Rummagene). Names were converted to human gene symbols, whatever the organism studied; row order is not kept.

Column: ccr-21-3817_supplementary_tables_suppst.xlsx-Supplemental_Table_1-Supplemental_Table_1_Genes_included_in_targeted_panel_for_deep_seqeuncing; ccr-21-3817_supplementary_tables_s1-s4_suppst.xlsx-Supplemental_Table_1-Supplemental_Table_1_Genes_included_in_targeted_panel_for_deep_seqeuncing
Caption: Click here for additional data file
Genes (166): MSH6 SMAD4 MADCAM1 KDR LRIG3 PBRM1 ZNF283 KRAS SMC1A HECW2 ERBB4 ARID1A NSD3 PMS1 CFAP45 PDCD1 TET2 BAP1 FAT1 STAT3 DSCAM SUZ12 MDM2 SMARCC1 PLAG1 SPOP CDK12 BRCA1 MYH9 CBL BUB1B PMS2 BRAF MTOR AXIN1 SETD2 TERT PTEN UTRN CHD4 ATM CTNNB1 ROS1 FANCA H4C2 PAH ATRX ITIH5 LIFR PLK2 MSH2 NRAS FGFR2 DDR2 KLRF1 FANCD2 SF3B1 RNF43 CDC73 KMT2C TET1 EGFR ARID1B CELF5 CUX1 ECT2L GRPR IRS2 STAG2 FSIP2 RNF213 PHF3 SMAD3 CD274 SMARCC2 NOTCH1 GLI2 SMARCA4 ETV6 MLH1 CDKN2A KDM6A PLXNB2 SPEN CHD5 DOCK1 BRCA2 GPC3 MYPN FBXW7 PCDHA8 NOTCH2 JAK2 NUAK2 DMD DCP1B ITIH1 VTN HIBADH SMPDL3A PIK3CA CD74 EP300 KMT2D TP53 CREBBP BCORL1 ESX1 NF1 DSC2 MAP3K1 HNF1B CDH11 KDM5C MYH11 U2AF1 RET CCDC66 AR TBX3 BRD4 CSF3R EPCAM MECOM LZTR1 ERBB3 TSHZ3 TSC2 ASXL1 PAPSS1 RAD21 NDRG2 PRDM1 PDE4DIP SMARCB1 MET KAZALD1 PIK3R1 NR1I2 POLE APC SMC3 EPHA5 LRP1B NTRK1 ACIN1 SCAMP1 FOXO1 RERE RB1 SUFU MED12 GATA3 AKT2 BCOR AKT1 BCL11A SH3BGR AFF4 GNA11 PPP2R1A GOPC NFE2L2 PTPRD DDHD1 ZFHX3

Column: ccr-21-3817_supplementary_tables_suppst.xlsx-Supplemental_Table_2-Unnamed_7; ccr-21-3817_supplementary_tables_s1-s4_suppst.xlsx-Supplemental_Table_2-Unnamed_7
Caption: Click here for additional data file
Genes (104): KMT2C MED12 SETD2 BCORL1 CBL NRAS KLRF1 MSH2 MTOR ITIH1 DSCAM RET CDH11 CHD5 CDC73 ECT2L TET2 MAP3K1 DOCK1 DCP1B ATRX ACIN1 ASXL1 BAP1 KDM6A LIFR TERT PMS1 PPP2R1A NOTCH1 NF1 APC NFE2L2 JAK2 DDR2 TET1 ETV6 RB1 BRCA2 LRP1B SMARCC1 FAT1 ERBB3 PMS2 TBX3 ZFHX3 STAG2 PBRM1 PLK2 TP53 TSHZ3 SMAD3 U2AF1 ARID1A BCOR PIK3CA SMARCA4 EGFR KMT2D STAT3 MSH6 AKT1 KRAS POLE AXIN1 ARID1B ATM PIK3R1 PLXNB2 SMAD4 CDKN2A FBXW7 MLH1 BRCA1 KDM5C DSC2 CFAP45 EPHA5 CTNNB1 MET MBD4 BRAF MECOM EPCAM LZTR1 DMD CUX1 SPEN FOXO1 EP300 PTPRD CCDC15 FANCA CDK12 CHD4 SPOP RAD21 PTEN FANCD2 PDE4DIP NOTCH2 CREBBP TSC2 FGFR2

Column: ccr-21-3817_supplementary_tables_suppst.xlsx-Supplemental_Table_3-Supplemental_Table_3_Univariate_association_between_OCCC_mutations_and_overall_mortality; ccr-21-3817_supplementary_tables_s1-s4_suppst.xlsx-Supplemental_Table_3-Supplemental_Table_3_Univariate_association_between_OCCC_mutations_and_overall_mortality
Caption: Click here for additional data file
Genes (7): PPP2R1A TP53 ARID1A TERT PTEN PIK3CA KRAS
